Paper: PMC12498312
Source: Rummagene, which extracts columns of genes from supplementary tables. Genes are given as human symbols even where the study used another organism, and not in the table's order.

Column: XEN-32-e70076-s005.xlsx-b_markers-Unnamed_0
Genes (629): RBM27 TGIF2 ANXA11 CENPM MYH9 SPEN SQSTM1 PRDM2 LYN AFF3 MTSS1 BPTF ADD1 PPP3CA NDUFA2 CD86 BCLAF1 MYL6 FOXN3 RAB2A PPDPF COX7A2 TAF15 RPS17 MTCH1 CDKN2D SNX6 STIM2 CEP170 COX16 H2AC6 SP140 ITPR2 CCDC88A ANP32B KLF6 VPS28 CACYBP IQGAP2 COXFA4 BRI3 PTPRC CLTA TMSB4X SAT2 DBI LRRK2 TOP2B SARAF APBB1IP SRI DGKD BCL2A1 CD72 LAPTM5 COPE ARPC2 NDUFS8 ATG12 BID MBNL1 NONO DENND4A PARK7 OST4 TRA2A SELENOH PPP6R1 CD19 YPEL5 ARF5 POU2F2 PIKFYVE HVCN1 TAGLN2 TUT4 H2AZ2 CAPZA2 CAP1 DAD1 RERE ODC1 TMEM147 FNBP1 CD79A SUPT16H RCSD1 RTRAF CFDP1 ATP5PF LSP1 SYK ISCA1 ZFAND5 SRGN CLINT1 TAPBP LSM7 TLN1 CD53 ZNF706 EIF3A YWHAB CYFIP2 PYCARD CXCR4 NCOA3 ATP5MC1 MCL1 SYNE2 MS4A1 ACAP2 SEC61B RPS12 RESF1 MTPN NDUFB2 PTP4A2 SWAP70 SLC38A1 ARL6IP5 SLC9A9 RAP1B CD63 KMT2C DNTTIP2 CHCHD2 FDX1 SSPN MIF FCER2 GABARAP OSBPL8 CD38 CEBPZ IRF1 USP48 GPR65 SKAP2 COX6B1 DHX36 TMEM123 WSB1 OSBPL11 YWHAZ PAK2 DDIT4 NDUFA1 ARHGAP30 EMP3 RIOK3 CRIP1 FCRLA YY1 ATP5ME STK4 HSP90B1 STK24 LEPROTL1 ABHD17A FOS FLNA PLEKHF2 PLEKHJ1 DNAJA1 BTG2 COX6C RIPOR2 FAM107B TLE1 ALKBH7 ARPC3 TUT7 PPP1CA VIM CTSH OAZ1 ZNHIT1 RNF145 RTF1 TOMM22 IL10RA GADD45B SEPTIN6 DPH2 CHD1 GTF2B ZFP36 AKAP13 CELF2 NR4A1 BRK1 MBD3 RAC1 GLIPR2 RGS11 TRIM72 CAT METRNL DDT PRKDC MZB1 CEMIP2 CAST CDV3 UBXN4 NDUFB7 CD69 CD1C NUCLEOLIN RPS27A IQSEC1 SRSF6 PHF3 DDX17 EIF4A1 ITGB2 SH3BP5 GPX4 STK17B PUM1 HCST PRKCB UBE2I UFC1 REL PIK3R1 H2AC20 PSMA7 FKBP8 RSRP1 SNRPD1 TRAM1 SPAG9 ZFP36L1 UBTF ANXA4 NR4A2 SEC11C AKIRIN1 RBM33 ATP5F1E SERINC1 DUSP1 POMP KIFBP MYLIP C1QBP KRAS CASP8 MARCHF1 DNAJB1 TRA2B ACTB TWF2 SCP2 TSPYL1 ATP5MG SLU7 WDR13 MTDH TPI1 SREK1 STX7 PTGES3 FCMR CD37 TXNIP TYROBP IFI16 PRDX6 SMARCA2 LDHA EVI2B ZNF644 S100A10 KLF3 STK17A RPL31 H2AJ BCL7C RPS27L RHEB MEF2C GRB2 FOXP1 TMEM258 IFI30 ITGA4 OTULIN JMJD1C PRDX5 SNRPD2 GPR183 SNN OGA GAPDH ARHGDIB USP1 S100A4 PTPN6 SRRM1 ARF6 PSMA2 CCNL1 MCUB NT5C RPL22L1 CNBP PTPN22 NPM1 CAPZB TENT5C BIN2 RHOG IFRD1 MAP1LC3B GGNBP2 CD22 GPSM3 SMAP2 ETFB SMCHD1 RASSF5 SUMO3 HSD17B4 COX17 TMEM14B FAM3C RNF19A UBL3 CD47 TESC EIF1B TMEM131 B2M HNRNPAB PRR13 LRRFIP1 USP36 ZNF292 ATP5IF1 HERPUD1 PTGER4 PSMB11 PRKAR1A PNN NDUFB11 GTF2H5 COX8A CD81 TMEM219 ITGAE IKZF1 SNRPB ACTR3 HHEX PTPN2 HP1BP3 NME3 SMC6 CD164 RDH5 CFL1 CCDC50 SUMO1 SLIRP PSMB6 CYBA BRD4 FCRL1 DEK LSM10 ACTG1 RGS19 GNG5 ARF1 DDX51 SSU72 ERP29 AIM2 RTN4 CAPG RGS1 MEF2A LCP1 DDX3X CCDC69 TSPAN31 GMFG UHMK1 CYB561A3 ATP5MC3 TMEM160 SAP18 ZFC3H1 SH3BGRL CCDC59 REEP5 ATP5F1A MRPL23 IKZF3 MZT2B MICOS13 GSTP1 TALDO1 CTSZ ARHGDIA NDUFB4 COTL1 PMAIP1 EIF4G3 MED13L IFT57 SAT1 FAM32A HNRNPF EDF1 CORO1A PRPF38B H2AZ1 UBL5 KLF10 FGD2 ISG20 ANXA1 UCP2 CCT3 PPP1R12A SUB1 CCR1 CKS2 IQGAP1 ANKRD11 EIF4A2 SCAF11 EML4 ATP5MJ SF3B6 MSN CD74 VPS4B TSC22D3 PRKX DYNLL1 CD44 GNAS UPF2 TGOLN2 GPCPD1 CNPY3 CLIC1 ROCK1 HNRNPUL1 SLC25A3 ATP2A3 RBX1 TMBIM6 PHTF2 RHOA NUDC MAP3K8 TOB1 AHNAK EIF4H GTF2A2 BIRC2 ZC3H7A SKP1 HNRNPH1 ARPC5L YPEL3 ANKRD44 ACTR2 AP2M1 JCHAIN HNRNPA3 UBE2J1 ALDOA JUN DAZAP2 SEC61G BRD9 HNRNPU GABARAPL2 GOLGA4 TMEM59 CMTM6 WDR74 ATP6V0E1 PFN1 PSME1 TRIM44 ZEB2 GNAI2 PFDN2 XRCC6 SEPTIN7 CD52 MIDN CD83 RANBP2 GPBP1 LPGAT1 DDX5 EAF2 SNX5 UQCRQ HSP90AA1 MRPL41 TGFB1 CHD4 GCN1 FTH1 VDAC2 CD79B NUAK2 TPT1 RGS21 TMOD3 LTB COX5A PPP1R15A BBX UVRAG PSMB1 EIF4G2 GDI2 JUND SHOC2 SF1 RPLP1 ANXA2 TPM3 APLP2 JPT1 LSM4 KLF13 DCTN3 SLC2A3 RNASET2 ITGAX TUBA4A THUMPD1 SEM1 KMT2A NIPBL NFKBID HMGB2 SNRPD3 SNX31 EIF1AX BANK1 ERH KIAA0040 TAGAP TINF2 WDR83OS ZFAND6 SNX3 ELOB TSPAN3 PTBP3 BRD7 CSK NDUFC2 RNMT LAT2 DOCK2 BTG1 LSM14A RPL23 LUC7L3 LAMTOR4 HINT1 PCBP1 PSMB9 SNX29 ID3 NFKBIA LSM6 RAB11FIP1 SELENOK CNOT6L TCF4 SERTAD3 ANKRD12 RAN ATXN7L3B FAM53B ESCO1 CHCHD10 PTP4A1 SPCS2 CXCR5 FOSB RBBP6 RPS20 ACAD10 CIB1 GNB2 RAP1A ASH1L ATOX1 TSPO PM20D2 DST CDK2AP2 OSTF1 USP15 RABAC1 NUFIP2 ITGB1 BCL7A PRP4K SPMIP1 MAP4K4 SYNGR2 CHD9 EZR ITSN2 PRRC2C RGS2 CSNK2A1 RALGPS2 ENO1 YWHAH MYL12B S100A6

Column: XEN-32-e70076-s005.xlsx-b_markers-gene
Genes (622): HCST TOB1 LSM14A BCLAF1 RAC1 H2AC6 IKZF1 OSBPL11 YWHAB ACTR3 CTSZ HNRNPH1 NDUFB7 ATP6V0E1 SRI ATXN7L3B PTP4A2 SEPTIN7 EMP3 PRKCB MTCH1 TMEM147 MCL1 SERTAD3 WDR74 NR4A1 SNX29 NUDC GABARAP CSNK2A1 RDH5 RESF1 HSP90AA1 WSB1 BTG2 RSRP1 EIF4A1 EIF1B DUSP1 ELOB PIKFYVE DENND4A CFDP1 ACTB TXNIP FCRL1 FOSB COPE RBX1 TGIF2 FAM107B BRD9 FKBP8 CMTM6 PRKDC YPEL3 SEC11C NDUFC2 SLC2A3 RHEB STIM2 CD83 ATP5MC3 ATOX1 SPCS2 STK17A NUFIP2 TSPAN3 COX16 JMJD1C LAT2 UCP2 NCOA3 DGKD BTG1 CDV3 ARPC2 CRIP1 TRA2B FAM3C NFKBIA H2AZ2 LYN SMAP2 IFI16 UBE2I ZFP36 SRGN CD19 PRDX6 KLF13 IQGAP2 HVCN1 SUMO3 TPI1 TSC22D3 GRB2 TOP2B CEBPZ RBM33 MYL12B IL10RA DAD1 HHEX TMEM258 TUT4 ATP5ME TALDO1 SLC9A9 FOXN3 OSTF1 YWHAH FOXP1 CD53 POU2F2 GPX4 CLTA TPT1 LRRFIP1 IFRD1 DCTN3 GTF2H5 TRIM72 GNG5 NDUFA1 TAF15 COXFA4 TRIM44 ERP29 TMEM123 S100A10 PPP1R15A ATP5MG PAK2 BIRC2 BPTF OAZ1 CD47 FLNA LTB SNRPD2 MZT2B SNRPB PTGER4 PHF3 RGS1 VPS4B CD79B PHTF2 BID TOMM22 BRD7 ISG20 UFC1 CD69 CD1C KLF3 POMP SNX6 COX6B1 SMARCA2 GTF2B MTDH SNX5 EDF1 TMOD3 NONO MICOS13 LSM4 RHOA CD79A FAM53B DBI LSM6 RIOK3 ATP5PF PARK7 REL TAGLN2 COX8A SUMO1 B2M RABAC1 OSBPL8 PTPRC GTF2A2 TMEM160 COX5A ATG12 KLF6 PFDN2 TRA2A CORO1A PCBP1 RPS27L IRF1 EML4 SLU7 SYNE2 PRR13 CAPZB AFF3 CD86 LSM7 ZNF644 SLC25A3 TESC HNRNPUL1 ATP5IF1 IKZF3 SNN LAMTOR4 NDUFA2 PTPN2 CYFIP2 FOS RPL23 PUM1 ISCA1 AKIRIN1 GAPDH GADD45B SAP18 TENT5C CKS2 DAZAP2 UBL5 RPS17 LAPTM5 BRI3 TRAM1 FCMR GMFG MBD3 TUT7 ERH SERINC1 JUN CENPM SLC38A1 TMSB4X ADD1 YPEL5 MEF2C BRD4 NDUFB11 RTRAF CHD1 TMEM14B GCN1 TUBA4A APLP2 COX6C MCUB CYB561A3 PPDPF RHOG GPBP1 MAP1LC3B ITGB1 MSN SMCHD1 SAT2 UBTF CEMIP2 HNRNPA3 XRCC6 EZR STK4 BIN2 TMEM131 SNRPD1 ARF1 PSMA2 SMC6 RGS19 GNAI2 JUND ANKRD11 HNRNPAB PRRC2C FDX1 FNBP1 CAP1 RTN4 ATP5MJ H2AJ AP2M1 RPS12 ARF5 CSK GGNBP2 GSTP1 TSPO STK17B ARPC3 ACAD10 ANXA1 GLIPR2 RPL22L1 ANXA2 ZNF292 DYNLL1 MED13L SEC61G DDIT4 EIF4G2 APBB1IP MAP3K8 RIPOR2 STX7 CD72 CCNL1 DNAJA1 UPF2 CHCHD2 RNF145 DDX5 ETFB SUB1 RERE NDUFS8 PRP4K H2AZ1 CNPY3 HMGB2 THUMPD1 TAPBP SPEN GPR183 TSPYL1 FAM32A ATP5MC1 AKAP13 USP15 SP140 PTP4A1 HNRNPU ZFAND5 PSMB9 EVI2B PTPN6 USP1 PPP3CA CXCR4 GPSM3 RAB2A CNBP SLIRP ZFAND6 CD44 UBXN4 CHD9 CHCHD10 TGFB1 SH3BGRL S100A4 RALGPS2 SWAP70 RBBP6 STK24 BBX ATP2A3 ITGB2 UVRAG CEP170 GOLGA4 CAPZA2 NDUFB2 VIM PFN1 ZC3H7A GNB2 PSMA7 ESCO1 ITGAX ID3 CXCR5 SELENOH ZFP36L1 DPH2 DNAJB1 ABHD17A OTULIN RGS2 ANXA4 NDUFB4 SEC61B PLEKHJ1 SEM1 ARHGDIB SQSTM1 BRK1 FCER2 ODC1 LPGAT1 SYK ITSN2 LRRK2 RCSD1 HSP90B1 USP36 CD63 PPP6R1 KMT2A EIF3A PLEKHF2 PTBP3 DNTTIP2 SSU72 MRPL23 MTSS1 GPR65 SEPTIN6 CD81 SELENOK EIF4H LEPROTL1 MEF2A TLE1 TMEM219 IQSEC1 ATP5F1A ITGAE EIF4G3 MRPL41 MAP4K4 EIF1AX NUCLEOLIN CELF2 SRRM1 DDX3X LDHA SPMIP1 NPM1 TWF2 MTPN KRAS TGOLN2 FTH1 DHX36 LSM10 LSP1 HSD17B4 RPS20 GNAS CCT3 PRKX CNOT6L CD37 BANK1 CACYBP IFT57 TPM3 NME3 YY1 NR4A2 ENO1 WDR13 RNF19A CDK2AP2 VPS28 MYH9 PPP1R12A RPL31 JPT1 ALDOA SREK1 RAN SRSF6 GDI2 CDKN2D RBM27 TLN1 LUC7L3 ROCK1 WDR83OS CD38 CYBA ACTR2 ACAP2 KIAA0040 CASP8 MYLIP UHMK1 TINF2 CD22 UBE2J1 CAT CAPG LCP1 RASSF5 C1QBP TAGAP SARAF DOCK2 ITPR2 ARL6IP5 HP1BP3 CFL1 NFKBID RAP1B PSME1 CD74 RNASET2 H2AC20 BCL7C MIF OST4 SKAP2 CLINT1 ACTG1 ARPC5L SAT1 PRKAR1A FGD2 SF3B6 OGA ARHGAP30 KIFBP AIM2 CCDC88A BCL2A1 MBNL1 MIDN PM20D2 MZB1 TMBIM6 ATP5F1E HINT1 NUAK2 UBL3 MARCHF1 GPCPD1 TMEM59 RNMT ARHGDIA ZNF706 PSMB6 DDT HNRNPF PTPN22 TCF4 IQGAP1 FCRLA CAST SKP1 SSPN CD164 SYNGR2 PRPF38B CD52 SNX3 REEP5 CCDC59 ITGA4 RANBP2 CCDC69 DEK PMAIP1 S100A6 CIB1 SF1 COX7A2 IFI30 EIF4A2 METRNL BCL7A ZNHIT1 ALKBH7 SCAF11 MS4A1 SH3BP5 ZFC3H1 PTGES3 CLIC1 ASH1L RAB11FIP1 GABARAPL2 COX17 PIK3R1 SUPT16H MYL6 ANP32B PPP1CA SCP2 YWHAZ NT5C CCDC50 EAF2 DST SPAG9 VDAC2 ANXA11 HERPUD1 TYROBP PRDX5 CHD4 KLF10 UQCRQ ARF6 PNN USP48 COTL1 ANKRD12 RPLP1 PRDM2 ZEB2 JCHAIN NIPBL SNRPD3 KMT2C DDX17 RAP1A RTF1 PSMB1 CTSH RPS27A PYCARD AHNAK ANKRD44 SHOC2
